Paper: PMC4974650
Gene lists read by software from the paper's tables and supplementary files (Rummagene). Names were converted to human gene symbols, whatever the organism studied; row order is not kept.

Column: ncomms12348-s5.xlsx-Sheet1-Supplementary_Data_2_List_of_genes_involved_in_the_postop_and_early_wound_healing_signatures
Caption: Supplementary Data 2List of genes involved in the postop and early wound healing signatures
Genes (156): ADAM12 ADIPOQ ALDH1A3 ALDH1L2 ANXA3 APOBEC3A AREG BAG2 BCL2A1 BEND6 BUB1 C5AR1 CCDC102B CCL18 CCL3 CCL8 CCN1 CCNA1 CCR1 CD163 CEACAM6 CEMIP CLC CNN3 CPXM1 CR1 CTNNB1 CTSZ CXCL1 CXCL2 CXCL3 CXCL5 CXCL6 CXCL8 CYBB CYP1B1 CYTL1 DDX3Y DEFB4A DEPDC1 DKK1 DPYSL3 DSEL ENPEP F3 FABP4 FAM20A FCER1G FCGR3A FCN1 FGF7 FMO3 FPR1 FST GBP6 GCLM GLIS3 GPRC5A GREM1 HAS2 HBB HMOX1 HS3ST1 IGF2BP3 IGSF6 IKBIP IL13RA2 IL1A IL33R IL6 INHBA ITCH ITGB5 ITGB6 KLHL6 KLK6 LAMC2 LILRB1 LILRB2 LIPG LMNB1 LVRN LYZ MAP9 MED18 MEDAG MGST1 MME MMP1 MMP10 MMP3 MMP9 MS4A4A MS4A6E MS4A7 MSR1 NAA15 NCEH1 NEXN NNMT NRG1 OLFML2B OLR1 PCSK1 PCSK5 PDPN PHLDA1 PI15 PI3 PKP2 PLA2G7 PLAC8 PPBP PPP3R1 PRR16 PTGS2 PTHLH PTX3 PXDN RAB12 RARRES1 RGS13 RGS18 RNASE2 S100A12 S100P SAA1 SACK1A SCG5 SERPINA3 SLC16A3 SPINK6 SPINK7 SPON1 SPP1 SRGN SRSF6 ST8SIA4 STEAP1 STEAP4 SULF1 SUSD5 TCEAL7 TCIM TDO2 TFEC TFPI2 THBS1 TIMP1 TLR4 TMEFF1 TMPRSS11E TMSB15A TNC TNFAIP6 UCHL1

Column: ncomms12348-s5.xlsx-Sheet1-Unnamed_1
Caption: Supplementary Data 2List of genes involved in the postop and early wound healing signatures
Genes (46): AIF1 ATE1 ATG12 CD163 CD68 CD70 CLEC4A CRYBB1 CTSS CYBB DPAGT1 DTX4 ENTPD1 ERBB4 EXOC3 F13A1 FABP6 FCGR1A GJC2 GMEB2 H2BC5 HBA2 HHEX HLA-DMA HMGXB4 IFIT2 ITGB2 LY86 MATK MSR1 MTMR3 MTRF1 N4BP2L2 NPRL2 PCSK6 PELI1 PPIF PSMG2 RAB18 RAB29 SLC12A7 SLC28A1 SLC7A7 TAP2 TNFAIP3 TYROBP
